Paper: PMC10275599
Source: Rummagene, which extracts columns of genes from supplementary tables. Genes are given as human symbols even where the study used another organism, and not in the table's order.

Column: sciadv.adf5464_sm.pdf-5-CD8_CXCL13_subset
Caption: Figs. S1 to S8Tables S1 to S7Legend for supplementary code  Click here for additional data file
Genes (20): CCL3, CD63, CD82, CTLA4, CXCL13, DUSP4, GAPDH, GNLY, GZMB, IFI6, IL2RB, ITGAE, LAG3, MYO7A, PHLDA1, PTMS, RBPJ, SAMSN1, SLC7A5, TNFRSF9

Column: sciadv.adf5464_sm.pdf-5-CD4_CXCL13_subset
Caption: Figs. S1 to S8Tables S1 to S7Legend for supplementary code  Click here for additional data file
Genes (20): AGFG1, COTL1, CTLA4, CXCL13, DUSP4, FKBP5, ICA1, IL6ST, ITM2A, MT2A, MYO7A, NR3C1, PPP1CC, RBPJ, RNF19A, SNX9, SRGN, TIGIT, TOX, TOX2

Column: sciadv.adf5464_sm.pdf-5-F02_MCAM_subset
Caption: Figs. S1 to S8Tables S1 to S7Legend for supplementary code  Click here for additional data file
Genes (20): ACTA2, ADAMTS1, ADIRF, ANGPT2, COXFA4L2, CSPG4, CSRP2, GJC1, LINGO1, MCAM, MEF2C, MYH11, NET1, NOTCH3, OLFML2A, PDGFA, PTP4A3, RGS5, SPARCL1, TINAGL1

Column: sciadv.adf5464_sm.pdf-5-Unnamed_0
Caption: Figs. S1 to S8Tables S1 to S7Legend for supplementary code  Click here for additional data file
Genes (14): CCL18, CCL19, CCL2, CCL4, CCL5, CCL8, CD200, CD38, CXCL10, CXCL11, CXCL9, ICOS, IFNG, PDCD1

Column: sciadv.adf5464_sm.pdf-6-F02_MCAM_subset_genes
Caption: Figs. S1 to S8Tables S1 to S7Legend for supplementary code  Click here for additional data file
Genes (20): ANGPT2, COL18A1, COXFA4L2, CSPG4, CSRP2, EGFL6, FRZB, GJC1, GPX3, LHFPL6, MAP1B, MCAM, MYH11, NOTCH3, OLFML2A, PDGFA, PLXDC1, RGS5, SPARCL1, TBX2
